Paper: PMC11509107
Gene lists read by software from the paper's tables and supplementary files (Rummagene). Names were converted to human gene symbols, whatever the organism studied; row order is not kept.

Column: ijms-25-11292.nxml-Table_A1-Gene_ID
Genes (161): KLK13, GDF15, ADAMTS13, IL18, TNFRSF9, CD40LG, AGT, SERPINB8, THBS1, LCN1, CSTB, MMP10, CRP, PCSK9, IL16, FASLG, CFC1, MPO, VEGFA, CTSZ, PLAUR, SERPINB6, ADAM8, CCL20, IL3, CTSS, IL32, IL2, IL23A, PECAM1, TFRC, SERPINE1, DKK1, CTSD, CXCL1, TIMP1, ADAM9, IL12B, SPOCK1, TFF3, MMP1, IL11, DPP4, CST6, CCL7, PDGFA, SPINT2, FGF7, CD14, SPOCK2, CCL17, IL34, KLK7, IL6, IL4, IL27, IL1A, ADAMTS1, CCL5, FETUB, PRTN3, CSF2, KLK10, CSTA, CXCL9, CCL19, PTX3, PSEN1, KLK5, FGF19, MMP13, BDNF, C5, IL24, TFPI2, IL22, MMP2, LCN2, MMP3, SERPINA9, BSG, CXCL12, SHBG, TGFA, CCL2, RLN2, IL10, TIMP3, MME, IGFBP2, IL1RN, CST3, RETN, MET, LEP, CXCL5, IL33, MMP9, ICAM1, WFDC2, SERPINA12, CSF3, TNF, SPINT1, CFD, APP, VCAM1, KLK11, RECK, KLK3, ANG, IL31, IFNG, TFPI, PI3, IL19, CTSB, IL1B, IL5, CTSA, TNFSF13B, TIMP2, KLK6, MMP8, ANGPT2, CXCL8, IL13, IL33R, CXCL10, IL17A, MMP12, FLT3LG, MIF, EGF, GH1, GC, FGF2, SPP1, TIMELESS, CTSE, SERPINA5, SERPINB5, CSF1, CHI3L1, LIF, CXCL11, TIMP4, IGFBP3, APOA1, SERPINF1, ADIPOQ, LXN, CTSL, MMP7, CTSV, IL15, ENG, RBP4, ANGPT1, PLAU, CTSC
